Paper: PMC6423613
Gene lists read by software from the paper's tables and supplementary files (Rummagene). Names were converted to human gene symbols, whatever the organism studied; row order is not kept.

Column: mmr-19-04-2611.nxml--Gene
Caption: gene, were obtained from NCBI (https://www.ncbi.nlm.nih.gov/nuccore). The forward and reverse sequences are presented in **Table I**  Primer sequences of serotonergic genesHTR1BHTR2BHTR2ASLC6A4GAPDH
Genes (5): HTR2B, GAPDH, HTR1B, HTR2A, SLC6A4
